Gene lists read by software from the paper's tables and supplementary files (Rummagene). Names were converted to human gene symbols, whatever the organism studied; row order is not kept.

Genes (149): ACTB, ANKRD11, APC, AR, ARID1A, ASXL3, ATM, ATP10B, AXL, B2M, BCL2, BCL6, BCL7A, BCOR, BCORL1, BLM, BRD9, BRIP1, BTG1, BTG2, CACNA2D1, CARD11, CBL, CCND2, CCND3, CD22, CD36, CD58, CD79B, CDC50A, CDK8, CDKN1B, CDKN2A, CDKN2B, CHD8, CHPF2, CREBBP, CTCF, CUL4A, CUL4B, CXCR4, DIS3, DNMT3B, DTX1, DUSP2, ECT2L, EIF4A1, EP300, EPHA5, ERBB3, ERBB4, ETV6, FANCG, FAT3, FGFR4, FLT1, FOXO1, GADD45B, GNA13, GRIN2A, H1-2, H1-4, H2AC16, H2AC17, H2AC6, H3C2, IGF1R, IKBKE, IKZF3, IRF4, IRF8, ITK, JAK1, KAT6A, KCNH8, KDM5A, KDM6A, KDR, KLHL6, KMT2A, KMT2C, LRP1B, LRRK2, MAP2K1, MAP3K14, MCL1, MED12, MEF2B, MEN1, MGA, MGAM, MPL, MSN, MYB, MYD88, MYH9, NSD2, NTRK2, NTRK3, P2RY8, PAX5, PCBP1, PCLO, PDGFRA, PIEZO1, PIM1, PLCG1, PMS2, PRDM1, PRKCB, PRKCQ, PRKDC, PRKG1, PTEN, PTPRD, RAD50, RAF1, REL, RELN, RICTOR, ROS1, RUNX1, SETD2, SH2B3, SMARCA4, SMC1A, SOCS1, SOX10, SOX11, SOX2, SPEN, STAT3, STAT5A, STK10, SYK, TAF1, TBL1XR1, TET2, TGFBR2, TNFAIP3, TP53, TRAF2, TRRAP, TSC2, TSHR, UMODL1, WT1, XBP1, XPO1
Column: Table_1.xlsx-mutation_table-Gene_Symbol
Caption: hybridized to custom-designed biotinylated oligonucleotide probes (IDT, Coralville, IA, USA) covering 413 genes ( **Table S1**)  Click here for additional data file

Genes (402): ABCB1, ABL1, ABL2, ACTB, AKT1, AKT2, AKT3, ALK, ALOX12B, ANKRD11, APC, AR, ARID1A, ARID1B, ARID2, ASXL1, ASXL3, ATG5, ATM, ATP10B, ATR, ATRX, AURKA, AURKB, AXIN1, AXL, B2M, BARD1, BCL10, BCL11B, BCL2, BCL6, BCL7A, BCOR, BCORL1, BCR, BIRC3, BLM, BRAF, BRCA1, BRCA2, BRD4, BRD9, BRIP1, BTG1, BTG2, BTK, BUB1, CACNA2D1, CALR, CARD11, CBL, CCND1, CCND2, CCND3, CCR4, CCR7, CCT6B, CD22, CD28, CD36, CD58, CD70, CD79A, CD79B, CDC50A, CDC73, CDK12, CDK4, CDK6, CDK8, CDKN1B, CDKN2A, CDKN2B, CDKN2C, CEBPA, CHD2, CHD3, CHD8, CHEK1, CHEK2, CHPF2, CIC, CIITA, CKS1B, CRBN, CREBBP, CRKL, CRLF2, CSF1R, CSF3R, CSNK1A1, CSNK2A1, CSNK2B, CTCF, CTLA4, CTNNB1, CUL4A, CUL4B, CUX1, CXCR4, CXCR5, DAXX, DDR2, DDX3X, DDX41, DIS3, DNMT1, DNMT3A, DNMT3B, DTX1, DUSP2, DUSP22, EBF1, ECSIT, ECT2L, EGFR, EIF4A1, EP300, EPHA3, EPHA5, EPHA7, ERBB2, ERBB3, ERBB4, ETS1, ETV6, EZH2, FAF1, FANCA, FANCC, FANCD2, FANCE, FANCG, FANCL, FAS, FAT3, FBXO11, FBXW7, FGF14, FGF19, FGF3, FGF4, FGFR1, FGFR2, FGFR3, FGFR4, FLT1, FLT3, FLT4, FOXC1, FOXO1, FOXO3, FOXP1, FRS2, FYN, GADD45B, GATA1, GATA2, GATA3, GNA11, GNA13, GNAQ, GNAS, GPR183, GRHPR, GRIN2A, H1-2, H1-3, H1-4, H2AC11, H2AC16, H2AC17, H2AC6, H2BC11, H2BC12, H3C2, HDAC1, HDAC4, HDAC7, HGF, HNF1A, HNRNPA2B1, HRAS, ID3, IDH1, IDH2, IGF1R, IGH, IKBKE, IKZF1, IKZF2, IKZF3, IL7R, INHBA, INPP4B, INPP5D, INTS8, IRF1, IRF2BP2, IRF4, IRF8, IRS2, ITK, ITPKB, JAK1, JAK2, JAK3, JUN, KCNH8, KDM4C, KDM5A, KDM6A, KDR, KIT, KLHL14, KLHL6, KRAS, LMCD1, LRP1B, LRRK2, MAF, MAFB, MALT1, MAP2K1, MAP2K2, MAP2K4, MAP3K1, MAP3K14, MAP3K6, MAP3K7, MAPK1, MCL1, MDM2, MDM4, MECOM, MED12, MEF2B, MEF2C, MEN1, MET, MGA, MGAM, MITF, MLH1, MPEG1, MPL, MSH2, MSH3, MSH6, MSN, MTAP, MTOR, MUTYH, MYB, MYC, MYCL, MYCN, MYD88, MYH9, NCOR2, NF1, NFKB2, NFKBIA, NOTCH1, NOTCH2, NPM1, NRAS, NSD2, NT5C2, NTRK1, NTRK2, NTRK3, OSBPL10, P2RY8, PAK3, PALB2, PARP1, PAX5, PCBP1, PCLO, PDCD1, PDCD11, PDGFRA, PDGFRB, PDK1, PHF6, PIK3CA, PIK3CD, PIK3CG, PIK3R1, PIK3R2, PIM1, PIM2, PLCG1, PLCG2, PMS2, POT1, PPP2R1A, PRDM1, PRKCB, PRKCQ, PRKDC, PRKG1, PTCH1, PTEN, PTPN11, PTPN2, PTPN6, PTPRD, RAD50, RAD51, RAF1, RARA, RB1, REL, RELN, RET, RFXAP, RGS7, RHOA, RICTOR, ROS1, RPTOR, RUNX1, RUNX1T1, S1PR2, SETBP1, SETD1B, SETD2, SF3B1, SGK1, SH2B3, SH2D1A, SMAD2, SMAD4, SMARCA4, SMARCB1, SMC1A, SMC3, SMO, SOCS1, SOCS2, SOX10, SOX11, SOX2, SPEN, SPIB, SPOP, SRC, SRSF2, STAT3, STAT5A, STAT5B, STAT6, STK10, STK11, STX11, STXBP2, SUZ12, SYK, TAF1, TBL1XR1, TCF3, TCL1A, TENT5C, TERT, TET1, TET2, TGFBR2, TLX3, TNFAIP3, TNFRSF11A, TNFRSF14, TNFRSF17, TOX, TP53, TP63, TP73, TPMT, TRAF2, TRAF3, TRAF5, TRRAP, TSC1, TSC2, TSHR, TYW2, U2AF1, UBE2A, VAV1, WDR17, WT1, WWOX, XBP1, XIAP, XPO1, ZAP70, ZEB1, ZNF217, ZP4, ZRSR2
Column: Table_1.xlsx-413_gene_list-Gene_413
Caption: hybridized to custom-designed biotinylated oligonucleotide probes (IDT, Coralville, IA, USA) covering 413 genes ( **Table S1**)  Click here for additional data file

Paper: PMC8864287
